Paper: PMC10674564
Source: Rummagene, which extracts columns of genes from supplementary tables. Genes are given as human symbols even where the study used another organism, and not in the table's order.

Column: pathogens-12-01364.nxml--Gene
Caption: reactions contained 4 µL of cDNA (1:50 dilution) and 100 nM of each primer (**Table 1**)  Primers used for analysis of cardiac neuronal-specific genes. RT-qPCR gene targets and primers. Size refers to the size of the amplicon in base pairs (bp)HPRT1PGP9.5SubPnNOSiNOSeNOSTrKATrKCNGFRTHVAChTMAP2GAPDH
Genes (8): GAPDH HPRT1 MAP2 NGFR NOS1 NOS3 TH UCHL1
